Paper: PMC5479765
Gene lists read by software from the paper's tables and supplementary files (Rummagene). Names were converted to human gene symbols, whatever the organism studied; row order is not kept.

Column: v1.xml-Table_1-Upstream_Regulator
Genes (5): HSPG2, PRMT5, SNCA, IL1B, BDNF
